Source: Rummagene, which extracts columns of genes from supplementary tables. Genes are given as human symbols even where the study used another organism, and not in the table's order.

Genes (36): HYAL3 SAA1 CSF1 NUPR1 CX3CL1 MYO9A ICAM1 GGT5 CD14 CCL4 PLA2G7 CAMP HPS1 ELANE CCL2 BCL6 ITGAM CXCL2 CXCL5 TICAM2 FCGR1A THBS1 FPR2 SAA2 RELB HCK HDAC9 SMPDL3B CCRL2 AIM2 CCL19 SIGIRR TNIP2 CD68 PPARG ADAM8
Column: biomedicines-11-01090.nxml--Gene
Caption: the DEGs. In 1532 DEGs, 33 downregulated genes in the ECM (Table 2 and **Table 3**)  Expression levels of DEGs involved in the inflammatory response. The expression level of each gene is reported as the read count normalized to the log2 value. Red and blue background colors were used to visualize increased and decreased gene expressions, respec-tively, with the intensity of color representing the magnitude of change for fold-change valuesCCl4/SalineSAA2NUPR1CXCL2THBS1CCL2SAA1FPR2CAMPADCYLHPS1CD14ELANES100a8GGT5RELBCXCL5CCL21ACSF1CD68PPARGAIM2CCRL2HCKPLA2G7ADAM8TICAM2FCGR1S100a9CCL4BCL6SIGIRRHDAC9HYAL3SMPDL3BCCL19MYO9AORM3CX3CL1ITGAMTNIP2ICAM1

Paper: PMC10135902
